Paper: PMC11493707
Gene lists read by software from the paper's tables and supplementary files (Rummagene). Names were converted to human gene symbols, whatever the organism studied; row order is not kept.

Column: Table1.xlsx-Proteins_in_protein_profiling-S_Table_1_Proteins_included_in_the_protein-profiling_assay
Genes (72): CSTA, STS, LRG1, KRT14, SERPINB5, ANXA3, S100A2, IL36G, DSC2, ITIH2, LYZ, CAPNS1, KLK11, MSN, KRT1, KRT13, CSTB, SPRR3, BCAP31, LGMN, F11R, AHSG, DEFA5, SERPING1, IFNG, KNG1, MMP8, CORO1A, DSG1, MMP9, ANXA1, TXNDC17, SERPINA3, NCF2, KRT18, SERPINB7, S100A6, KRT4, CD5L, CRNN, S100A12, SPINK5, GPX3, LSP1, ELANE, SERPINA6, FLNA, LDHA, SERPINB1, DMKN, MUC5AC, CAPN1, TACSTD2, CAPN14, DSG3, CFH, S100P, C4BPA, FGA, PLAUR, COL1A2, KRT5, TMPRSS11E, MIF, PI3, SERPINA1, CXCL10, RPTN, PKP1, CTSG, MUC16, MYH9

Column: Table5.xlsx-Filtered_Green_module_FOL-Unnamed_1; Table5.xlsx-Filtered_Green_module_FOL-Unnamed_7; Table5.xlsx-Filtered_Green_module_FOL-Unnamed_28; Table5.xlsx-Filtered_Green_module_FOL-Unnamed_29
Genes (205): KRTDAP, ELOVL7, MAP2, MPZL3, SACK1G, FADS6, ELOVL4, KPRP, PLA2G4D, KRT33B, GAB2, MPIG6B, ABHD6, CEACAM19, NMRK1, CYP4F22, SH3GL3, EFNA5, ELL2, RORA, NKX6-2, KRT13, MXI1, KRT10, SDR9C7, BICD2, TIPE3, POF1B, FLG, LDLRAD3, RAET1E, NKAIN1, CLVS1, UPP1, ZNF662, ULK3, P3H2, NANOS1, TFAP2E, RIMKLA, PLCXD1, CITED4, DAPL1, CLDND1, GJB2, BNIP3L, ACP5, ARL5A, AADACL2, MKNK2, KLK14, VSIG8, ABHD5, NMU, KRT2, LTB4R, ALOX12, USH1G, FLVCR2, XPOT, ZNF681, CWH43, DBX2, ACER1, SLC6A11, AMACR, CLDN17, BNIPL, OTOP3, CREG2, CDA, TMEM229B, PLA2G4F, XG, SH3BP5, RABGEF1, TXN, KRT76, DMKN, LORICRIN, SYNPO2L, SFN, KRT16, RDH12, NIPAL4, ANKRD31, TM7SF2, TREX2, RIMS3, KRT6A, PKP1, GPX3, CAV2, DSG1, CADM4, IVL, NUAK2, PANK1, KCTD3, KRT3, ENDOU, LRRC8E, THBS1, IL22RA1, CASKIN1, RUSC2, SBSN, SLC31A2, TBKBP1, ADAM23, OSBPL6, PITHD1, HSPB8, TUBB2A, MLIP, CSTA, APLF, SETD7, KLF4, ALOXE3, CBARP, PFKFB4, DLX3, USP2, CFAP92, RHCE, GPR15LG, CBX2, CTNNBIP1, NQO1, ALOX12B, DUSP14, PCSK6, C12orf56, FNIP2, THEM5, SYT15B, AKR1B10, CTTNBP2, HOMER2, CHMP4C, MYO1H, SLC19A2, KRT9, ULK1, SLC6A9, WDR53, ABCG4, MAF, RPS6KB2, KLB, PNPLA1, DYNLT3, BNIP3, FAM162A, DUSP18, ME1, CYP2C18, CD36, CLN8, TYRO3, SEC61A2, ACP3, CDKN1A, LY6G6C, PAQR5, KRT14, LCE3E, GAN, CMKLR2, GREB1, ACP7, PPIF, OSBP2, MAFB, MESP2, KCTD11, SLC37A2, KIF21A, KRT6B, TUBA4A, FBXO45, TRPV3, EML1, ESYT3, F3, CRYGS, LANCL3, KRT6C, SPACA9, RGS20, SFTPD, JMY, SDR16C5, MOSPD2, ZNF254, BDNF, RPTN, UGDH, NSG1, POLR3G, SPINK7, XKRX, LCE3D, FOXN1

Column: Table5.xlsx-Filtered_Blue_module_LUT-Unnamed_1; Table5.xlsx-Filtered_Blue_module_LUT-Unnamed_7; Table5.xlsx-Filtered_Blue_module_LUT-Unnamed_28; Table5.xlsx-Filtered_Blue_module_LUT-Unnamed_29
Genes (202): DTL, ARHGEF39, MAD2L1, PRSS22, KIF15, KNTC1, NCAPG, PSRC1, SAMD9, CDCA3, GINS1, DDIAS, AURKB, SPDL1, KIF4A, H2BC8, IL36A, DEPDC1B, LIPE, RECQL4, DIAPH3, TICRR, INCENP, FANCB, NUP210, H2BC9, TMPRSS2, UHRF1, AFG2B, EDARADD, MKI67, STIL, KNL1, CDC25A, H2BC4, EME1, H2BC7, TRIM6, TYMS, ANLN, CEP152, CDCA2, PRC1, STMN1, DNA2, NEIL3, CKAP2L, WDR76, FANCI, RAD51AP1, KIF2C, GALNT14, EHD3, HELLS, NEK2, GAS2L3, MELK, PRR11, CENPK, CDC25C, NDC80, BRIP1, CLSPN, GINS2, TRIP13, ESCO2, SGO1, CEP55, HMMR, MANSC1, USP6NL, RARB, BRCA2, GALNT1, BLM, AURKA, PBK, CEACAM5, B3GNT6, CDC6, ACOT11, DGAT1, E2F7, ATP13A4, KIF20A, MKRN2OS, CENPM, NCAPH, LIPH, SMC4, CCDC18, TK1, OIP5, CHAF1B, GLUL, ADGRF1, ECM1, CCNA2, CCNF, FAM111B, CIP2A, SPC25, PLK1, FANCA, KLK6, MTFR2, TRAIP, MNS1, SKA1, BRCA1, ATAD5, MBOAT2, MYO3A, RRM2, FOXA1, ANXA11, ETHE1, POC1A, ARHGAP40, CCNB2, ELF3, CDC20, KIFC1, ARHGEF16, MUC20, KIF14, TROAP, BUB1, ORC6, EXO1, BUB1B, PLK4, TRIB3, HASPIN, POLQ, TOP2A, XRCC2, KIF18A, E2F8, CEACAM1, MYBL2, ZNF367, CIT, KIF18B, RAD51, ASPM, NUF2, KIF23, DLGAP5, LNX1, GTSE1, CENPA, PSMC3IP, CLCA4, CDC45, KIAA1549L, CENPI, AUNIP, SPAG5, CHEK1, CENPW, SCD, E2F2, SHCBP1, SPC24, RASAL1, ECT2, PCLAF, TEDC2, TXNDC17, ZGRF1, GPT2, PARPBP, CORO2A, CDK1, COXFA4L3, LRG1, MCM2, PKMYT1, RAD54L, NCAPG2, ABRACL, PIMREG, RNF19B, ORC1, CDKN3, CDT1, CEACAM6, TNFSF10, MCM10, CENPF, CENPH, GPR78, TACC3, DEPDC1, CLDN7, ERCC6L, SGO2, GABRP, TTK, CENPE, IQGAP3
